Paper: PMC12657546
Source: Rummagene, which extracts columns of genes from supplementary tables. Genes are given as human symbols even where the study used another organism, and not in the table's order.

Column: 12035_2025_5379_MOESM1_ESM.docx-0-Gene
Genes (5): FOXA2, GAPDH, LRRK2, MAP2, TH

Column: 12035_2025_5379_MOESM1_ESM.docx-11-let-7g-5p
Genes (21): AGO1, AKT2, BCL2L1, BMI1, CASP3, CDKN2A, COL1A2, FN1, GAB2, HMGA2, HOXB1, IGF2BP1, IL13, KRAS, MMP16, MYC, SMAD2, TBC1D9, TGFBR1, THBS1, TNFRSF10B

Column: 12035_2025_5379_MOESM1_ESM.docx-11-miR-21-5p
Genes (39): ACAT1, AKT2, AMH, ANKRD46, ANP32A, APAF1, BASP1, BCL2, BCL6, BMPR2, BTG2, CBX4, CCL20, CCR1, CCR7, CDC25A, CDIP1, CDK2AP1, CDK6, CLU, COL4A1, CXCL10, DAXX, DDAH1, DERL1, DNM1L, DOCK4, DOCK5, DOCK7, DUSP10, E2F1, E2F2, EGFR, EIF4A2, ELAVL4, ENO4, ERBB2, FASLG, FMOD

Column: 12035_2025_5379_MOESM1_ESM.docx-11-miR-21-5p_1
Genes (38): FOXO3, GDF5, GLS, GLS2, HIPK3, HNRNPK, HPGD, ICAM1, IGF1R, IL12A, IL1B, INTU, IRAK1, ISCU, JAG1, JMY, KIF27, LATS2, LRRFIP1, MAP2K3, MARCKS, MEF2C, MKNK2, MMP2, MMP9, MSH2, MSH6, MTAP, MYC, MYD88, NCAPG, NCOA3, NFIA, NFIB, NTF3, PACRG, PCBP1, PDCD4

Column: 12035_2025_5379_MOESM1_ESM.docx-11-miR-21-5p_2
Genes (40): PELI1, PFKFB2, PIAS3, PLAT, PLOD3, PPARA, PPIF, PTEN, PTX3, RASA1, RASGRP1, RECK, REST, RFFL, RHO, RHOB, RMND5A, RPS7, RTN4, SASH1, SATB1, SECISBP2L, SERPINB5, SERPINI1, SETD2, SIRT2, SLC16A10, SMAD7, SMARCA4, SMN1, SOD3, SOX17, SOX2, SOX5, SOX6, SP1, SPRY1, SPRY2, STAT3, STK36

Column: 12035_2025_5379_MOESM1_ESM.docx-11-miR-21-5p_3
Genes (22): STRN, TCF21, TGFBI, TGFBR2, TGFBR3, TGIF1, TIAM1, TIMP3, TLR2, TM9SF3, TNFAIP3, TNFRSF10B, TOPORS, TOR1AIP2, TP53BP2, TP63, TPM1, VEGFA, VHL, WWC2, WWP1, YOD1
